Paper: PMC11524821
Gene lists read by software from the paper's tables and supplementary files (Rummagene). Names were converted to human gene symbols, whatever the organism studied; row order is not kept.

Column: fphar-15-1414059.nxml-TABLE_1-Gene
Genes (22): ABCB1, ABCC2, CYP1A2, CYP2A6, CYP2B6, CYP2C19, CYP2C8, CYP2C9, CYP2D6, CYP3A4, CYP3A5, SLC22A1, SLCO1B1, UGT1A1, UGT1A3, UGT1A4, UGT1A6, UGT1A8, UGT1A9, UGT2B10, UGT2B15, UGT2B7
